Gene lists read by software from the paper's tables and supplementary files (Rummagene). Names were converted to human gene symbols, whatever the organism studied; row order is not kept.

Genes (12): AMH, DNMT3L, DPPA4, FOXL2, NR2F2, PIWIL2, POU5F1, SMN1, SOX2, SOX9, STRA8, SYCP3
Column: 12915_2023_Article_1777.nxml--Protein
Caption: previously [77], using eGFP or antibodies specific for MVH, DPPA4, SOX9, DNMT3L, STRA8 or H**2**  Antibodies for flow cytometry (F) and immunofluorescence (IF)MVHDPPA4OCT4AMHSOX9DNMT3LSTRA8Phospho-γH2AXIgGLamininPIWIL2Phospho-ERK1/2FOXL2SYCP3SMANR2F2SOX2

Paper: PMC10696798
